Paper: PMC5952354
Gene lists read by software from the paper's tables and supplementary files (Rummagene). Names were converted to human gene symbols, whatever the organism studied; row order is not kept.

Column: mmc1.docx-2-Significant_Spearman_rank_correlation_between_cytokines_and_GABA_concentration_in_plasma
Caption: Supplementary material
Genes (6): CD274, IL10, TNFSF10, S100A12, IL10RB, HGF

Column: mmc1.docx-4-Gene_symbol
Caption: Supplementary material
Genes (14): TARS1, ZNF181, DHCR24, PSAT1, INSIG1, MMUT, IDI1, CYP51A1, LDLR, SQLE, HMGCS1, MSMO1, STAT1, AARS1

Column: mmc1.docx-5-Nondiabetic_PBMCs
Caption: Supplementary material
Genes (15): TNFRSF9, IL12B, SIRT2, LIF, CXCL9, OSM, LTA, TNFRSF11B, CD244, AXIN1, TNFSF14, CCL4, CD274, TNFSF12, TNF

Column: mmc1.docx-6-Type_1_diabetic_PBMCs
Caption: Supplementary material
Genes (37): CXCL1, IL5, IL13, LIF, IL10, TNF, IL17A, CCL19, CCL20, TNFSF12, ADA, IL12B, MMP10, CCL7, OSM, CXCL11, AXIN1, CSF1, CCL4, CXCL9, S100A12, TNFRSF9, CCL8, IL4, SIRT2, CXCL10, CXCL5, IL2RB, IL6, CXCL6, TNFRSF11B, TNFSF10, CCL2, CD244, CD274, TGFA, TNFSF14

Column: mmc1.docx-8-Responder_CD4_T_cells
Caption: Supplementary material
Genes (28): CXCL11, CCL19, LTA, OSM, DNER, CXCL10, ADA, IFNG, CXCL1, CCL20, TNF, KITLG, TNFSF10, IL5, CCL2, LIF, TNFSF11, IL6, IL12B, CD40, TNFSF14, TNFRSF9, TNFRSF11B, CXCL9, CXCL5, CSF1, IL13, CDCP1
